Paper: PMC6435712
Gene lists read by software from the paper's tables and supplementary files (Rummagene). Names were converted to human gene symbols, whatever the organism studied; row order is not kept.

Column: 41598_2019_41625_MOESM2_ESM.xlsx-ST2_PLS-Cox_sign_protein-Gene_names; 41598_2019_41625_MOESM2_ESM.xlsx-ST5_Survival_expression_valid-gene
Caption: used here corresponds to the value of 0.006 after the BH correction (Suppl. Table **ST7**)  Supplementary Tables
Genes (27): A1BG, ALB, APOB, C3, C9, CFH, CP, F2, FGA, FGB, FGG, GC, HNRNPA2B1, HNRNPH2, ITIH4, KNG1, ORM1, ORM2, PABPC1, PABPC3, PLG, PSMA5, PSME1, SERPINA1, SRSF3, TF, YBX1

Column: 41598_2019_41625_MOESM2_ESM.xlsx-ST3_Gene_and_protein_diff_exp-Gene
Caption: used here corresponds to the value of 0.006 after the BH correction (Suppl. Table **ST7**)  Supplementary Tables
Genes (68): ABHD14B, ADD1, ALDH1A1, ALDH2, ALDH9A1, APOD, APOE, ARF1, ARHGDIB, ATP6V1A, B2M, C1QC, CALD1, CD44, CD59, CNDP2, COL4A1, CORO1A, CRYAB, CSRP1, DBN1, ECH1, FERMT3, GBP1, GBP2, HBA1, HBB, HCLS1, HLA-A, HLA-DRA, HLA-DRB3, HLA-E, HLA-G, HSPA1L, LCP1, NAGK, PACSIN2, PCMT1, PDCD6, PIR, PREP, PSMB10, PSMB8, PSMB9, PSME1, PSME2, PURB, PYCARD, RAC2, RHOA, RPL15, SDHA, SERPING1, SH3BGRL, SH3KBP1, SPTBN1, SRRM2, STAT1, SUMO3, SWAP70, TAF15, TF, TLN1, TOR1AIP1, TPR, TXNDC5, UBQLN2, WARS1
